Paper: PMC8935080
Source: Rummagene, which extracts columns of genes from supplementary tables. Genes are given as human symbols even where the study used another organism, and not in the table's order.

Column: Table_1.XLSX-Table_S1-Table_S1_Differentially_expressed_genes_between_the_high-_and_low-DOK2_expression_groups
Caption: between the DOK2high and DOK2low groups using a volcano plot (Supplementary Figure S4B and **Supplementary Table S1**)  Click here for additional data file
Genes (512): ABI3, ACP3, ACSM1, ACSM3, ADA2, ADAM8, ADAP1, ADAP2, ADCY7, ADGRA2, ADGRE1, ADGRE3, AEBP1, AGTRAP, AHR, ALOX5, ALOX5AP, ANXA2, ANXA5, AOAH, AP1S2, APOA2, APOBEC3A, APOBR, APOL3, AQP9, ARAP1, ARAP3, ARHGAP4, ARHGAP45, ARHGEF10L, ARHGEF11, ASGR2, ATP10A, BAG3, BASP1, BCL2A1, BCL6, BST1, C19orf38, C1QA, C1orf162, C5AR1, C9orf43, C9orf72, CACNA2D3, CAMK1, CAMK2D, CAPN2, CARD16, CASP1, CBX2, CCDC88B, CCL23, CCL3, CCR1, CCR2, CCR5, CD101, CD14, CD163, CD180, CD1C, CD1D, CD200R1, CD300A, CD300C, CD300E, CD300LB, CD300LF, CD36, CD4, CD52, CD68, CD74, CD86, CD93, CDA, CDC42EP1, CDC42EP3, CDH23, CDKN1A, CEBPB, CEBPD, CES1, CFP, CHST15, CIMAP1B, CKAP4, CLEC10A, CLEC4A, CLEC4E, CLEC7A, COTL1, CPA3, CPM, CPNE8, CPPED1, CPVL, CR1, CREB5, CRIP1, CRISPLD2, CSF1R, CSF2RA, CST3, CSTA, CTSB, CTSD, CTSH, CTSL, CTSS, CTSZ, CUEDC1, CX3CR1, CXCL16, CXCR2, CYBB, CYP1B1, CYP27A1, CYRIA, CYTH4, CYTL1, DHRS9, DOK2, DPY19L2, DPYD, DPYSL2, DTX4, DUSP6, DYSF, ECE1, EFHD2, EGR2, EHBP1L1, EHD4, ELANE, EMID1, EPB41L3, EPCAM, ERG, F5, FAM20C, FBP1, FCAR, FCER1G, FCER2, FCGR1A, FCGR2A, FCGR2B, FCGR3A, FCGRT, FCN1, FFAR2, FGD2, FGD4, FGL2, FGR, FLOT1, FOLR2, FPR1, FPR2, FTH1, FXYD6, GAA, GABBR1, GASK1B, GBP1, GIMAP1, GIMAP4, GIMAP6, GIMAP7, GIMAP8, GLIPR2, GLT1D1, GNGT2, GPAT3, GPBAR1, GPR132, GPR35, GPR65, GPRIN3, GPT2, GRN, HAVCR2, HCK, HDAC9, HELZ2, HGF, HK3, HLA-DMB, HLA-DPA1, HLA-DPB1, HLA-DQB1, HLA-DRA, HLA-DRB1, HLA-DRB5, HLA-F, HLX, HMOX1, HNMT, HORMAD1, HOXA3, HOXA5, HOXA6, HOXA9, HOXB2, HOXB3, HOXB4, HOXB6, HPSE, HSPA6, HTR7, HVCN1, IER3, IFI30, IFNGR1, IGF2R, IGFBP2, IGLL1, IGSF6, IL10, IL10RA, IL12RB1, IL13RA1, IL17RA, IL17RE, IL1RN, IL31RA, IL4I1, IQSEC1, IQSEC2, IRF8, ITGA7, ITGAL, ITGAM, ITGAX, ITGB2, ITGB7, ITM2A, JAML, KCNC3, KCNE1, KCNMB1, KCNQ1, KCTD12, KCTD17, KIAA0513, KIT, KLF2, KLF4, KYNU, LDLR, LDLRAD3, LFNG, LGALS1, LGALS2, LGALS3, LILRA1, LILRA2, LILRA5, LILRA6, LILRB1, LILRB2, LILRB3, LILRB4, LIPN, LMNA, LPO, LRP1, LRRC25, LRRK2, LSP1, LST1, LY86, LY96, LYZ, MAFB, MAP1A, MARCO, MCEMP1, MDFI, MEFV, MEGF9, MEIS1, MEST, METRNL, MEX3B, MFSD2A, MICAL1, MICAL2, MMP2, MNDA, MPEG1, MPO, MRC1, MRC2, MS4A14, MS4A4A, MS4A4E, MS4A6A, MS4A7, MSR1, MTMR11, MTSS1, MVP, MX2, MYCL, MYO1F, MYO7A, MYOF, NACC2, NADK, NAGA, NAIP, NAMPT, NCF1, NCF2, NFAM1, NHSL2, NIBAN2, NINJ1, NLRC4, NLRP1, NLRP12, NLRP3, NMUR1, NOD2, NPL, NR4A1, NRGN, NTNG2, NUAK2, OAS1, OAS2, OASL, OSCAR, P2RX7, P2RY13, PADI2, PALM, PDE4A, PDK4, PECAM1, PFKFB4, PHOSPHO1, PIK3R5, PILRA, PLBD1, PLD2, PLD3, PLEC, PLXNB1, PLXNB2, POU2F2, PPARD, PPBP, PPM1M, PRKCD, PRLR, PRRT4, PRSS57, PSAP, PTAFR, PTPRJ, PTPRO, QPCT, RAB31, RAB39A, RAB7B, RASGRP4, RASSF4, RBM47, RCN3, RELL2, RENBP, RGS2, RHBDF2, RIN1, RIN2, RIPOR2, RNASE1, RNASE6, RRAS, RXRA, S100A10, S100A11, S100A12, S100A16, S100A4, S100A6, S100A8, S100A9, S1PR3, SAMHD1, SAT1, SCIMP, SCPEP1, SCUBE1, SECTM1, SELPLG, SERINC2, SERPINA1, SERPINB2, SERPINB9, SERPING1, SERPINI2, SFXN3, SGK1, SGMS2, SGSH, SH3BP2, SH3BP5, SH3TC1, SHTN1, SIGLEC1, SIGLEC10, SIGLEC11, SIGLEC14, SIGLEC7, SIGLEC9, SIRPA, SIRPB1, SIRPD, SIX3, SLA, SLC11A1, SLC12A9, SLC15A3, SLC16A3, SLC24A4, SLC26A11, SLC2A6, SLC37A2, SLC43A2, SLC46A2, SLC49A3, SLC7A7, SLC8A1, SLC9A9, SMCO4, SMIM24, SMPDL3A, SNX10, SORT1, SPINT1, SRC, ST14, STAB1, STARD8, STS, STX11, SUCLG2, SULF2, TBC1D2, TBC1D9, TCIRG1, TCN2, TFEB, TGFBI, THBS1, THEMIS2, TIFAB, TLDC2, TLR4, TLR5, TLR6, TLR7, TLR8, TMEM150B, TMT1B, TNFAIP2, TNFRSF1B, TNFRSF8, TNFSF10, TNFSF12, TNFSF13, TNFSF8, TNNI2, TNS3, TPPP3, TREM1, TRH, TRIB1, TUBA4A, TYMP, TYROBP, UBXN11, UGT3A2, UNC119, UNC5A, UNC93B1, UPP1, VCAN, VDR, VENTX, VIPR1, VNN1, VNN2, VSIG2, VSIG4, VSIR, WDR49, ZBTB7B, ZFP36, ZFP36L1, ZNF385A, ZNF467, ZNF503, ZNF532, ZNF703, ZNF711

Column: Table_1.XLSX-Table_S2-Table_S2_The_top_ranked_co-expressed_genes_of_DOK2
Caption: between the DOK2high and DOK2low groups using a volcano plot (Supplementary Figure S4B and **Supplementary Table S1**)  Click here for additional data file
Genes (100): ADAP1, AK9, ARAP1, ARPC1B, ATP6V0D1, BCKDHB, C1QTNF3, CCDC138, CD300C, CD300LB, CD4, CDCA7L, CDK6, CEP290, CEP57, CHD6, COTL1, CPSF6, CTSZ, CX3CR1, DCAF16, DNAL1, DOK2, DPY19L4, EFCAB7, EFHD2, EHBP1, EHBP1L1, FAM161A, FGD2, FGR, GIMAP1, GPBAR1, HK3, IFI30, ITGB2, ITPK1, JADE3, KAT6B, KCNQ1, KDM5B, LANCL1, LILRA1, LILRB2, LILRB3, LMAN1, LRRC25, LZTFL1, MBTD1, MEFV, MIB1, MOB3A, MTF2, MVP, NADK, NADK2, NCF1, NGLY1, PCNX4, PHOSPHO2, POU2F2, PRKACA, RBMX, RNMT, RNPEPL1, RPGRIP1L, SCIMP, SH3YL1, SIGLEC7, SLC11A1, SLC15A3, SLC25A36, SPICE1, TARBP1, TASP1, TBC1D32, TCERG1, TFEB, THEMIS2, TMEM127, TNFRSF1B, TOGARAM1, TYMP, UBA5, UNC93B1, URI1, VASP, VDR, VSIR, WDR31, WRN, ZBTB7B, ZDHHC7, ZNF138, ZNF22, ZNF248, ZNF385A, ZNF439, ZNF660, ZRANB3
